Paper: PMC12817123
Source: Rummagene, which extracts columns of genes from supplementary tables. Genes are given as human symbols even where the study used another organism, and not in the table's order.

Column: NIHMS2137124-supplement-Online_supplement.docx-0-Nearby_Gene
Genes (40): ADAMTS5, AOX1, ARHGAP24, ARNT2, ASXL3, ATP10A, CDH10, CNTNAP5, CPM, CXCL12, EPAS1, FSHR, HERPUD2, JMJD1C, KCNMA1, LAMA2, LTBP1, MCTP2, MYO3B, NEGR1, NRXN1, OPCML, PDE10A, PLEKHM3, PRKCE, RASGRP3, RBMS3, RGMA, ROBO2, RTN1, RUNX1T1, SEMA5A, SLC11A2, SLC25A18, SLC9A9, TBX20, TEAD1, TMTC1, TPCN2, UPP2
